Paper: PMC4144838
Gene lists read by software from the paper's tables and supplementary files (Rummagene). Names were converted to human gene symbols, whatever the organism studied; row order is not kept.

Column: pone.0104837.s001.docx-0-Gene
Caption: fulfilled the quality criteria leaving a total of 1,480 individuals for the analyses. See **table S1**  48 European type 2 diabetes SNPs genotyped in the ADDITION-DK cohort used for GRS construction and single biomarker analyses, N = 1,480. a OR for risk of T2D used for weighting the GRS, as done in Andersson EA et al [32]; b for proxy SNP not in LD (rs<0.8) with corresponding SNP reported by in Andersson EA et al [32], the OR was obtained from another genome-wide association study; c SNP in linkage disequilibrium (r2>0.8) with the corresponding SNP reported by in Andersson EA et al [32]; d Alleles aligned to the forward strand of NCBI Build 37.5; e Risk allele according to NCBI Build 37.5; f RAF = risk allele frequency in the ADDITION-DK cohort; g Adjusted for sex, age, BMI, HbA1c, HDL, LDL, TG, and smoking at baseline and intervention group and GP practice; beta and SI denotes the categorization of genes included in the genetic risk score of either beta-cell or insulin sensitivity variants, respectively.(DOCX)  Click here for additional data file
Genes (30): ADAMTS9, ADCY5, ANK1, ANKRD55, BCAR1, BCL11A, CILP2, GCK, GCKR, GRB14, HHEX, HMG20A, HMGA2, HNF1A, IRS1, JAZF1, KCNJ11, KLHL42, MC4R, NOTCH2, PRC1, PROX1, RBMS1, TLE1, TP53INP1, TSPAN8, WFS1, ZBED3, ZFAND6, ZMIZ1
